Paper: PMC3787675
Gene lists read by software from the paper's tables and supplementary files (Rummagene). Names were converted to human gene symbols, whatever the organism studied; row order is not kept.

Column: supp_evt123_TableS2.xlsx-Sig-Gene_Sym
Caption: Supplementary Data
Genes (169): PRKRA, PCMT1, EIF4A1, NDUFA13, HNRNPA3, ATP5F1E, PSMD11, NDUFA7, TMSB15A, DPT, SRSF4, CYC1, HINT2, MATR3, ILF2, PRDX4, UQCR10, COL6A3, SAFB, SRSF11, RTN4, PNRC2, ATP5MC3, ADSS2, HSPA9, NDUFAB1, DYNLL1, MTCH2, COX6B1, LAMA1, HIGD1A, RPLP0, RPS9, COXFA4, UQCRH, P4HB, IPO5, TPI1, ATP5ME, RPLP2, SZT2, UBC, PLIN3, VPS25, AP2A2, COPG2, SHMT1, RPL21, DNAJB11, PCTP, RTN3, HDAC2, MESD, FKBP2, CAPZA2, RAB21, EIF4EBP2, TMEM53, MRPL30, COX4I1, ATP6AP2, RPL14, TMEM59, UBE2I, SSR4, NCCRP1, EIF5A, U2AF1, PRKAR1A, DYNC1I2, VAMP3, ITM2B, COX7C, SEC61A1, UBQLN4, EIF2S3, NOMO2, CTPS1, TXNDC9, RAC1, AP2M1, LOXL1, ATP6V0C, ACTB, SERP1, NUCLEOLIN, SNX2, RABIF, MACROH2A2, GNMT, MRPL13, HMOX1, EIF6, PHF5A, ANXA7, IMPA1, SUMO3, PPP2R1B, EEF2, RPS15, PITPNA, PSMA3, APLP2, FBF1, PKM, PRMT1, HSP90B1, GCAT, RPL36, ZFP36L1, CYCS, MICOS10, RAB11A, MACROH2A1, NDUFC1, RBMS1, RPS4X, STK25, RPL39, ID2, JUP, RPL37, TSPAN7, SFTPD, VAPB, DHCR7, SIGMAR1, CSTB, VMA21, LAPTM4A, SRSF10, TOMM70, RHOA, SRSF6, DAP, GDI2, TBL2, NAGK, PGM1, OXNAD1, RTRAF, BAG1, ARF1, H2AZ1, TAF9, POMP, MTPN, GOLGA7, GNB2, RPL6, MRPS7, SELENOS, ARPC1A, EIF1AX, RPS16, POLE3, TRIM69, STRADA, SAT1, MYL6, PABPC1, ALDOA, FUS, RPS17, NUDT21, CLU, ATP5MK, PMM2, ATP6V1C1

Column: supp_evt123_TableS3.xlsx-SigGT_Rsq-Gene_Sym
Caption: Supplementary Data
Genes (77): MACROH2A1, AURKB, RAC1, MYL6, COX6B1, IPO5, EIF4A1, SRSF11, BABAM1, CLU, FUS, RPL6, MICOS10, ATP5MK, CYCS, HSP90B1, MTPN, AP2A2, ILF2, ACBD3, ATP6AP2, DHCR7, SEC61A1, HDAC2, MACROH2A2, RPL7A, TMEM59, TOMM70, ID2, NCCRP1, SELENOS, MATR3, COPG2, VAPB, DNAJB11, DYNLL1, NDUFA7, GPT2, GCAT, PCTP, NME1, EEF2, COL6A3, EIF6, NAPG, RPLP0, H2AZ1, TSPAN7, PSMA3, RAB11A, RPS4X, NDUFC1, CTPS1, ITM2B, SRSF10, FKBP2, SHMT1, ACTB, TBL2, MRPL30, LAPTM4A, PCNA, APLP2, BAG1, SAFB, HSD17B4, ATP5F1E, EAPP, JUP, GDI2, PRKAR1A, ATP5MC3, ATP6V0C, PPP2R1B, UBC, SRSF6, POLE3
